Gene lists read by software from the paper's tables and supplementary files (Rummagene). Names were converted to human gene symbols, whatever the organism studied; row order is not kept.

Genes (715): A2M, AADAT, AASS, ABHD15, ABI3BP, ACVRL1, ADA, ADA2, ADAM12, ADAM32, ADAMTS6, ADAMTSL4, ADCY6, ADGRA2, ADGRB3, ADGRF5, ADRA2C, AFAP1L1, AGPAT1, AGTR1, ALDOC, AMOT, ANG, ANGPT1, ANGPTL1, ANGPTL6, ANKRD30B, ANKRD31, ANKRD6, ANKRD9, ANTXR2, AOX1, AP3M2, APBB3, APOBEC3B, AQP1, AQP6, ARAP3, ARHGAP25, ARHGAP42, ARHGAP45, ARHGDIB, ARHGEF15, ARL6, ASAP1, ATP8B1, BACH2, BANK1, BEAN1, BFSP1, BGN, BMP2, BOLA3, BTBD3, BTC, BTF3L4, BTN3A2, BTN3A3, C12orf60, C15orf61, C1orf216, C1orf54, C3orf62, C3orf70, C5, C8orf82, C9orf85, CA10, CABLES2, CAMK1, CAMK1G, CARM1, CASKIN2, CASP12, CASP6, CASQ2, CAV2, CAVIN1, CBLN3, CCDC112, CCDC181, CCDC80, CCL13, CCL18, CCL23, CCM2L, CCN4, CCND1, CD109, CD151, CD226, CD34, CD4, CD74, CD93, CDAN1, CDC42BPB, CDH5, CDK1, CDKL2, CDKN3, CDO1, CDR2L, CEACAM1, CENPF, CENPK, CENPU, CEP112, CEP131, CEP19, CEP55, CHML, CHRAC1, CHRDL1, CHST11, CHST7, CHUK, CHURC1, CLDN11, CLIC2, CLSTN2, CMPK2, CMTM1, CNGA1, CNIH3, COBL, COL12A1, COL21A1, COL3A1, COL4A1, COL4A2, COL5A2, COLEC12, COX7A1, CPLX1, CRELD1, CRHBP, CRMP1, CSRP2, CTF1, CTPS1, CXCL9, CYP2C8, CYSLTR1, DACH2, DAPK2, DCAF13, DCHS1, DCTN1, DDR2, DGKZ, DIPK1B, DLK1, DLL4, DLST, DNAJC17, DNMT1, DOCK10, DOCK6, DOK5, DOLK, DSG2, DUS4L, DYNLRB2, DYSF, E2F3, EBF1, EBLN2, ECM2, EDIL3, EEIG2, EFNA1, EIF2AK4, ELFN1, EMB, EMID1, ENG, ENO2, ENPP5, EPB41L2, EPCIP, EPHB6, EPHX1, ESAM, ESRP1, EXOC3L2, EXOG, EXOSC6, EYA2, EZH2, F2RL2, FAIM, FAM162B, FAM167B, FAM219A, FAM221A, FAM24B, FAM53A, FAM81B, FANCG, FANK1, FAT4, FBN1, FBXO17, FBXO44, FCSK, FGD5, FGD6, FGGY, FHDC1, FMNL3, FN3K, FRMD4A, FRY, FRZB, FXYD4, FZD5, FZD6, FZD7, FZD8, G0S2, G6PD, GARRE1, GASK1B, GBP3, GBP4, GCA, GCNA, GEMIN5, GHR, GIMAP7, GIMAP8, GINS2, GJC1, GLIS3, GLT8D2, GNAI1, GON7, GPR158, GPRIN3, GSTCD, GUCY1A1, GULP1, GYG2, H3C2, HDX, HEATR5A, HEG1, HELLS, HEMK2, HEPH, HERC6, HHATL, HINFP, HIP1, HLA-DMA, HLA-DPA1, HLA-DPB1, HLA-DRB1, HOXC6, HOXD1, HPGD, HPS5, HSPG2, HYAL2, ICAM2, ICAM3, ID1, IDO1, IFI27, IFI35, IFI44, IFI44L, IFI6, IFIT1, IFIT2, IFIT3, IFITM1, IFT70A, IL13RA2, IL15RA, IL18, IL18BP, IL1RAP, IL27RA, INAFM1, INAFM2, INPP4B, INSYN1, IQUB, IRAG1, IRAG2, IRF1, IRX1, ISG15, ITGA11, ITGA2, ITGB3BP, ITIH2, ITPKB, ITPR1, JADE3, JAG1, JAG2, JAM2, JCAD, JPT1, KANK3, KATNIP, KCNMB1, KCNMB2, KCNN2, KCNT2, KCTD15, KCTD21, KIF18B, KIF1A, KIF7, KIT, KITLG, KLHDC8B, KPNA2, KYAT1, KYAT3, LAMA2, LDLRAD4, LDLRAP1, LHPP, LOX, LOXL4, LPCAT2, LPL, LRFN3, LRRC1, LRRC75A, LRRC8C, LRRCC1, LRRIQ3, LSM7, LYSMD4, LYST, MAGEL2, MAOA, MAP2, MAP3K11, MAP4K4, MARS2, MARVELD2, MCAM, MDH1B, MECOM, MED29, MEF2C, MEIS2, MELK, MERTK, MFNG, MGLL, MIX23, MLKL, MMEL1, MMRN2, MN1, MND1, MOGS, MPPED2, MPV17L, MPZL2, MRAS, MX1, MX2, MXI1, MYBPH, MYH10, MYOZ1, MYOZ2, NAA10, NALCN, NANP, NAP1L2, NAV1, NCAPG, NDC80, NDUFAF6, NECAB1, NELL1, NETO2, NEURL1B, NGFR, NHERF2, NID1, NKAIN2, NLRC3, NMI, NMU, NOS3, NOSTRIN, NOTCH1, NOTCH3, NPDC1, NR1D1, NRGN, NRIP2, NRP1, NT5C2, NTAN1, NUDT13, NUDT14, NUF2, NXF1, NXF3, NXNL2, OAS1, OAS2, OAS3, OCA2, ODAD4, OLAH, OLFML1, OSBPL3, OXSM, P2RX4, P2RY1, PACRG, PAQR4, PARD6B, PARVB, PBK, PCBD2, PCDH12, PCDH17, PCDH18, PCDHB11, PCDHB5, PCDHGA10, PCYOX1L, PDCD1LG2, PDE1A, PDE2A, PDE3A, PDE8B, PDGFB, PDGFRA, PDIA5, PDLIM1, PDPN, PDSS1, PEAK1, PEAR1, PECAM1, PELI3, PFN4, PGF, PHOSPHO2, PHYHIP, PIBF1, PIEZO2, PIK3C2B, PIK3R3, PITRM1, PIWIL4, PKN3, PLA1A, PLA2G4C, PLCB4, PLCD1, PLCL1, PLD6, PLEKHA5, PLEKHB1, PLEKHH1, PLEKHO2, PLPP7, PLXND1, PNKP, PNPT1, POLE2, POLE3, POLR1A, POSTN, PPAT, PPIP5K2, PPM1L, PPP1R13B, PPP5C, PRAMEF11, PRCP, PRDM5, PREX1, PRKCH, PRKX, PRMT3, PRMT5, PROCR, PRR3, PRUNE2, PRX, PRXL2B, PSENEN, PSMB9, PSTK, PTGIS, PTMS, PTN, PTPN9, PXDN, PYGL, PYGM, PZP, RADX, RAET1E, RAMP1, RAMP2, RAMP3, RAPH1, RASSF6, RBM20, RCSD1, REEP1, REPS2, RFC4, RFTN1, RGS5, RGS7, RGS9, RGS9BP, RHBDF2, RHOC, RIGI, RNASE1, RNASE4, RNF123, RNF39, RNPC3, ROGDI, RPS6KL1, RSPH14, RUSC1, RYR3, S1PR1, SAMD9L, SANBR, SCUBE1, SEMA3C, SEMA5B, SERPIND1, SERPINH1, SH2B3, SH3RF3, SHE, SHISA3, SHISA6, SIGMAR1, SLAIN1, SLC13A5, SLC18B1, SLC25A16, SLC26A4, SLC29A1, SLC2A12, SLC35E2B, SLC35E3, SLC35E4, SLC39A10, SLC7A8, SLCO2A1, SLCO3A1, SLFN11, SLFN5, SLITRK2, SMC4, SMCO3, SMYD3, SNAP25, SNCA, SNRK, SNRPE, SPCS2, SPMIP5, SPRY3, SPTBN5, SRPX, STC1, STC2, STIL, STING1, STK10, STK17B, STK39, SULT1A1, SUV39H1, SYN3, SYNM, SYNPO2, SYT11, SYTL5, TACC3, TAPBPL, TAS2R30, TAS2R4, TBC1D19, TBC1D4, TCF4, TDRD5, TEAD3, TEAD4, TEC, TENT5A, TEX11, TGM2, THAP1, THSD4, TIAM2, TIE1, TIGAR, TIMP4, TIPE1, TLE2, TM4SF18, TM6SF1, TMEM116, TMEM132C, TMEM160, TMEM163, TMEM170B, TMEM178A, TMEM179B, TMEM200A, TMEM220, TMEM221, TMEM225B, TMEM266, TMEM268, TMEM44, TMEM54, TMSB15A, TMTC1, TNC, TNFRSF10C, TNFRSF21, TNMD, TOM1L1, TOP2A, TOR4A, TPPP, TPST2, TPX2, TRERF1, TRIM22, TRIM52, TRIM58, TRIM6, TRIM9, TRIP10, TSPAN11, TTC29, TTR, TUBB, TUBGCP6, TVP23C, TWIST1, TYMS, TYW1, UBA7, UBAP1L, UBASH3B, UBE2C, UBE2T, UBXN2B, UHRF2, UNC5B, UPK1A, USB1, USHBP1, VANGL2, VASH1, VCF2, VIPR1, VSIG2, WARS1, WASF3, WDR49, XAGE3, YEATS2, YPEL4, ZBTB26, ZBTB42, ZBTB46, ZC3H12D, ZFP1, ZFP69, ZMAT1, ZNF100, ZNF154, ZNF195, ZNF232, ZNF251, ZNF426, ZNF440, ZNF468, ZNF493, ZNF518A, ZNF615, ZNF620, ZNF641, ZNF687, ZNF721, ZNF778, ZNF808, ZNF814, ZNF850, ZNF93, ZNFX1, ZSCAN31, ZSWIM5
Column: Table1.XLSX-genelist-Unnamed_3
Caption: Click here for additional data file

Genes (80): AEN, AGO2, ARID5A, ARL5B, ATG101, B3GNT5, BATF3, BBS10, BCL6, BET1, C3orf52, C8orf76, CCDC184, CCDC86, CCNA1, CDR2, CFAP184, CREB5, DCAF12L1, DGKD, DNAJB5, DRC9, DUSP14, EGR4, EIF2AK3, EMP1, ERMAP, FGA, FILIP1L, FRMD4B, GADD45A, GAS2L1, GEM, HMGB2, HRH1, IFFO2, INHBA, INPP1, IRF7, ITPKC, KCNK1, LDLR, LMNA, LURAP1L, MAP3K8, MFSD2A, MKNK2, MYADM, NANOS1, NFATC2, PCTP, PDZD8, PLK3, PNO1, PPRC1, PRMT6, PTX3, RASL10A, RNF138, RRAD, SFN, SGMS2, SLC20A1, SLC25A33, SLCO4A1, SPHK1, TICAM1, TMEM187, TNFAIP6, TNFRSF10B, TNFRSF12A, TNFRSF1A, TRAF5, TRIM47, TUBA1C, ZNF391, ZNF564, ZNF593, ZNF616, ZSCAN26
Column: Table1.XLSX-genelist-Unnamed_4
Caption: Click here for additional data file

Genes (109): ABCA5, ABHD16A, ACAT2, ACSL1, ADGRG1, AKR1B10, AKR1C1, ALPK2, AP1S2, ATP1B2, BORCS5, BRINP1, BST2, C2CD2, CALCRL, CAPSL, CARD8, CASP8AP2, CDC23, CDH13, CENPC, CHRM3, CNRIP1, CPN2, CPNE1, DDN, DEFA4, DGKE, DMXL2, DNAI7, DOCK4, DUSP23, EHD3, EMCN, EML1, ERVFRD-1, FBXL4, FUOM, GAB1, GALNT15, GAS2, GCNT3, GIMAP2, GIMAP6, GPX2, GSAP, GTF2E1, HABP2, HACD4, HLA-DQA1, HLA-DQB1, HMOX1, HP, HSD3B7, IGFBP5, IPCEF1, LRCH2, LRRC8B, LTBP1, MAN1C1, MRPL21, MSMO1, MYOM1, NBEA, NEDD4, OLFM4, PCDHB7, PDE6B, PDGFD, PEX12, PIGL, POC5, RACGAP1, RAPGEF4, REG1A, RNF144A, RNF182, RNF207, RPS23, RXFP1, SATB1, SCD, SCN7A, SEMA3G, SERPINA1, SERPINA3, SERPINI1, SESN1, SHANK3, SHROOM2, SLC14A1, SLC15A1, SLC6A8, SNED1, SNX10, SOST, TEK, TET1, TGFBR2, TIGD2, TMEM169, TNFRSF11B, TP53I3, TSPAN7, ULBP3, UNC5CL, ZNF561, ZNF667, ZWINT
Column: Table1.XLSX-genelist-Unnamed_5
Caption: Click here for additional data file

Genes (247): ACTRT3, AFG2B, AGBL2, AKR1C2, ANKLE1, ANKRD29, ANOS1, APLP1, APOF, ARHGAP28, ARNT2, BLZF1, BMP6, BOK, BTBD16, BTLA, BTNL8, C10orf143, C1QTNF12, CCDC102B, CCDC191, CCDC77, CDC7, CDH12, CEMP1, CENPE, CEP72, CFAP95, CHCHD5, CIMAP3, CLCN6, CLDN20, CLDN23, CLUL1, CMTR1, COA7, COG4, COPG2, CORO2B, CPAMD8, CRTAC1, CYB5R4, CYP1A1, DBF4, DCAF4, DDX11, DDX3Y, DDX43, DDX52, DMKN, DNAAF10, DNAJC28, DNASE1L3, DOK7, DRC8, DSC1, DUSP28, DYNC1I1, DYNC1I2, DYNLL2, EFEMP1, EID2B, ENPP2, ENTREP2, EPS8, EPSTI1, FADD, FAM167A, FAM234B, FAM81A, FASTKD1, FBXL8, FBXO6, FLG, FMO2, FOXF1, GABBR1, GALNT18, GCNT1, GLT1D1, GNA14, GPNMB, GPRC5A, GRM3, GSTM3, H1-2, H2AC17, H4C3, H4C6, HHLA2, HK2, HMGA1, HNRNPA1, HSPBAP1, IMPG1, INTU, IRX3, ISX, JAKMIP2, KCNIP4, KCNRG, KCTD12, KIAA0040, KIR2DL1, KIR3DL2, KPTN, KRT4, LIN37, LRFN5, LRRC73, LRRK2, LSM2, LTK, LY6K, LYG2, MACROD2, MAD1L1, MAP2K6, MCUB, MED25, MNS1, MOB1B, MPP3, MRPS18C, MTFMT, MYF5, MYH3, NCAPD2, NEFM, NHS, NPHP4, NRCAM, NRTN, NUAK1, NUBPL, NUDT4, OLFM1, ORC2, OSCP1, PAMR1, PAPPA, PCDHB15, PCDHB2, PCDHB3, PEG3, PF4V1, PIGZ, PIR, PLP2, POLR3D, PPIH, PPP1R2, PRADC1, PRR12, PRTFDC1, PTPRR, RAB1B, RAP1A, RBIS, RBM23, RBM4, RBMX, RBPMS2, REM2, RFWD3, RIPPLY1, RNASEH2A, RNF220, RPS4Y1, RSPH9, RTN4IP1, SCAND3, SCN4A, SCO2, SDR42E1, SH2B2, SHOC1, SLC22A3, SLC25A43, SLC39A7, SLC66A3, SLC7A14, SLC7A5, SMIM20, SORL1, SPA17, SRCIN1, STAC, STAG3, STK26, STT3A, SWI5, SWT1, TAMM41, TBC1D31, TBC1D7, TCP11L1, TDRD6, TDRD9, THSD7B, THUMPD2, TIPIN, TMC1, TMC4, TMEM117, TMEM207, TMEM69, TNFSF4, TNNC1, TOX2, TRAPPC12, TRPV3, TSHB, TSPAN2, TTC5, TTI1, TTLL7, UBE2M, UGT1A8, UNC5D, UTY, VSIG10L, VSTM1, WDR5B, WHR1, XG, ZBED4, ZFP69B, ZFY, ZNF132, ZNF155, ZNF300, ZNF383, ZNF417, ZNF571, ZNF587, ZNF596, ZNF608, ZNF675, ZNF708, ZNF75A, ZNF764, ZNF785, ZNF816, ZNF852, ZNF883, ZW10
Column: Table1.XLSX-genelist-Unnamed_6
Caption: Click here for additional data file

Genes (43): AEBP1, APOC1, C1QA, C1QB, C3AR1, CCL4, CCL8, CD14, CD36, CD44, CLEC5A, COL1A1, COL1A2, COL6A3, CRTAM, CSF1R, CTHRC1, CX3CR1, CYBB, FN1, FPR3, FXYD5, GPR65, HCLS1, IFI30, IL10RA, IL1B, IL33, JCHAIN, LUM, LYZ, MARCKS, MMP2, MPEG1, PLA2G7, PLEK, SFRP2, SRPX2, TGFBI, THBS2, TYROBP, UCP2, VSIG4
Column: Table3.XLSX-Sheet_1-Information_of_potential_hub_genes_in_the_IgAN-related_and_immune-involving_module_black_module
Caption: Click here for additional data file

Genes (9): CSF1R, CYBB, FPR3, GPR65, HCLS1, IL10RA, PLA2G7, TYROBP, VSIG4
Column: fmolb-09-884588.nxml--Gene_symbol; fmolb-09-884588.nxml--Ensemble_ID
Caption: expressed in macrophages included CSF1R, CYBB, FPR3, GPR65, HCLS1, IL10RA, PLA2G7, TYROBP, and VSIG4 (**Table 2**)  Information of the nine real hub genesENSG00000182578ENSG00000165168ENSG00000187474ENSG00000140030ENSG00000180353ENSG00000110324ENSG00000146070ENSG00000011600ENSG00000155659

Paper: PMC9117719 (part 2 of 2)
